Paper: PMC8795780
Source: Rummagene, which extracts columns of genes from supplementary tables. Genes are given as human symbols even where the study used another organism, and not in the table's order.

Column: mmc2.xlsx-Fig_1B_cluster_enriched_genes-Gene
Caption: show the five most enriched genes across the five kidney-specific cell types (Figure 1C; **Table S1**)  Table S1. Top five differentially expressed genes (based on average logFC) for all cell types present in human kidney organoids, related to Figure 1B
Genes (49): ACAA2 ACTC1 APOE ARL4C ATP1B1 BCAN CALM1 CCN2 CENPF COL1A1 COL3A1 COL4A1 CRABP1 DEFB1 EDNRB FTL GNG11 GPC3 HMGB2 IFITM3 IGFBP3 ITIH5 LGALS1 MAFB MAL MAP1B MECOM MGP MLANA MPC2 MYH3 MYL1 MYL11 NPHS2 NUSAP1 PCP4 PLP1 PMEL PODXL PRRX1 PTN SMIM24 STC1 TMEM52B TOP2A TTN TUBA1A UBE2C WFDC2

Column: mmc4.xlsx-ProximalT_ACE2_Pos_Los_vsCnt_IS-Unnamed_0; mmc4.xlsx-ProximalT_ACE2_Pos_Los_vsCnt_IS-gene; mmc4.xlsx-ProximalT_ACE2_Neg_Los_vsCnt_IS-Unnamed_0; mmc4.xlsx-ProximalT_ACE2_Neg_Los_vsCnt_IS-gene; mmc4.xlsx-DistalT_LoH_Los_vsCnt_ISGfilter-Unnamed_0; and 7 more
Caption: Table S3. Raw gene expression values for interferon-stimulated genes (ISGs) for endothelial cells, podocytes, PTC, mesangial cells, and DTCs in losartan and control-treated organoids, related to Figure S4
Genes (300): ABLIM3 ABTB2 ACSL1 ADAR ADM AHNAK2 AIM2 AKT3 ALDH1A1 AMPH ANGPTL1 ANKFY1 ANKRD22 APOBEC3A APOL1 APOL2 ARG2 ARHGEF3 ATF3 ATP10D B2M B4GALT5 BAG1 BATF2 BCL2L14 BCL3 BLVRA BMAL1 BST2 BTN3A3 BUB1 C1S C4orf33 CASP7 CCDC92 CCL19 CCL2 CCL4 CCL5 CCL8 CCNA1 CCND3 CCR1 CD163 CD274 CD38 CD69 CD74 CD80 CD9 CDKN1A CEBPD CES1 CFB CHMP5 CLEC2B CLEC4D CLEC4E COMMD3 COXFA4L3 CPT1A CREB3L3 CRY1 CTCFL CX3CL1 CXCL10 CXCL11 CYP1B1 DCP1A DDIT4 DDX3X DEFB1 DHX58 DTX3L DUSP5 DYNLT1 EHD4 EIF2AK2 EIF3L ELF1 ENPP1 EPAS1 EPSTI1 ERLIN1 ETV6 ETV7 EXT1 FBXO6 FCGR1A FFAR2 FKBP5 FNDC3B FNDC4 FUT4 G6PC1 GAK GALNT2 GBP1 GBP2 GBP3 GBP4 GBP5 GCA GCH1 GEM GJA4 GK GLRX GMPR GPX2 GTPBP1 GTPBP2 HEG1 HERC6 HES4 HESX1 HK2 HLA-C HLA-E HLA-F HLA-G HPSE HSH2D IFI16 IFI27 IFI30 IFI35 IFI44 IFI44L IFI6 IFIH1 IFIT1 IFIT2 IFIT3 IFIT5 IFITM1 IFITM2 IFITM3 IFNGR1 IGFBP2 IL15 IL15RA IL17RB IL1R1 IL1RN IL6ST IMPA2 IRF1 IRF2 IRF7 IRF9 ISG15 ISG20 JAK2 JUNB KIAA0040 LAMP3 LAP3 LEPR LGALS3 LGALS9 LGMN LIPA LMO2 LRG1 LY6E MAB21L2 MAFB MAFF MAP3K14 MAP3K5 MARCKS MASTL MAX MCL1 MCOLN2 MICB MKX MSR1 MT1F MT1G MT1H MT1M MT1X MTHFD2L MX1 MYD88 NAPA NCF1 NCOA3 NDC80 NFIL3 NMI NOD2 NPAS2 NRN1 NUP50 OAS2 OASL ODC1 OGFR OPTN P2RY6 PADI2 PARP12 PDGFRL PDK1 PFKFB3 PHF11 PI4K2B PIM3 PLAAT4 PLSCR1 PMAIP1 PML PMM2 PNPT1 PNRC1 PPM1K PRAME PRKD2 PSMB8 PSMB9 PTMA PUS1 PXK RASSF4 RBCK1 RGS1 RIGI RIPK2 RNASE4 RNF19B RPL22 RTP4 SAMD4A SAMHD1 SCARB2 SCO2 SECTM1 SERPINB9 SERPINE1 SERPING1 SIRPA SLC15A3 SLC16A1 SLC1A1 SLC25A28 SLC25A30 SLFN5 SMAD3 SNN SOCS1 SOCS2 SP110 SPSB1 SPTLC2 SSBP3 STAP1 STARD5 STAT1 STAT2 STEAP4 TAGAP TAP1 TAP2 TBX3 TCF7L2 TDRD7 THBD TIMP1 TLK2 TLR3 TMEM140 TMEM51 TNFAIP3 TNFAIP6 TNFRSF10A TNFSF10 TNFSF13B TRAFD1 TRIM14 TRIM21 TRIM25 TRIM34 TRIM38 TRIM5 TXNIP TYMP UBE2L6 ULK4 UNC93B1 UPP2 USP18 VAMP5 VEGFC WARS1 XAF1 ZBP1 ZNF385B
